Paper: PMC11519606
Source: Rummagene, which extracts columns of genes from supplementary tables. Genes are given as human symbols even where the study used another organism, and not in the table's order.

Column: 41416_2024_2851_MOESM1_ESM.docx-4-Gene
Genes (6): BRCA1 BRCA2 BRIP1 PALB2 RAD51C RAD51D
